Paper: PMC12127581
Source: Rummagene, which extracts columns of genes from supplementary tables. Genes are given as human symbols even where the study used another organism, and not in the table's order.

Column: mmc2.xlsx-Supplementary_table_1-Supplementary_table_1_shRNAs_and_sgRNAs
Genes (5): METTL14 YTHDF2 NUPR1 METTL3 FTO
